Source: Rummagene, which extracts columns of genes from supplementary tables. Genes are given as human symbols even where the study used another organism, and not in the table's order.

Genes (2117): PLS3 LMAN1 TNS4 GPR20 DBI UPK1B RAB1A TOX VARS1 CEP72 H2BC3 GEN1 OSBPL5 TBC1D2 ST8SIA6 ALDH1L1 HYAL1 EIF3E CENPU AXIN2 MRAP2 SH3RF1 H2AC8 FEN1 TAGLN2 MT1G HJURP LMNB1 CCDC181 FOXM1 SRRT FTH1 HAUS3 H2AC4 ISLR PLAU IFITM2 THBD IFNLR1 GNAQ SCN2B BRD8 TMEM151A MX2 MED4 ITGA2 CYSTM1 CENPO UNC13A SLC12A4 RBL1 IGFBP3 CAPN9 AOAH NR1D2 KLF6 TACC3 HSPA1B LGR4 PRDX1 SPTSSB RHBDL2 SMTNL2 PDGFB EBF4 TOX2 CDCA4 HTRA1 TM4SF20 EPHB2 KNL1 CLCN1 LRRC8E RTN4RL1 ACE CD74 FUT4 RPL32 SPINK1 TPRKB IL1R2 APP TGIF1 CPLX1 PRAP1 TMEM50B CISH TROAP NTF4 SPRED2 PTPRT SAT1 KRT18 NOL10 SLC25A43 SETD9 CYP2W1 SLC28A2 HSD17B2 EEF1A1 MBD4 ADRA2C KIF18A RTEL1 LIMA1 GPR173 CLDN3 RPL38 RASGEF1B ZNRF3 FAM43A NEU1 SKA3 PAQR8 SCD5 PIWIL1 ARHGAP11A ERC2 XKR5 KRT19 FHIP1A HPCAL4 PTGIS MAPK3 UBE2S SPRR1A SFN KIF20B SMIM14 KRT80 ATP1B3 KLHL42 SEMA3C EMP1 FKBP11 HRH3 ST6GALNAC1 RAP1B RGS2 PPP2CB RELB MECOM TNFRSF19 PER3 BEX1 RIN3 RYR2 FAM171B MYO9A GALNT3 NT5E WNT7A MUC6 HSBP1 HTR7 IFRD1 SPRY4 RAMP1 BLM CENPH UQCRQ TUBB TOP2A IMPACT DGCR8 AHR CARMIL3 EFR3A SERPINA5 OGG1 PMS1 SOX18 TCOF1 MFAP4 H2BC13 H2AC15 AURKB FYTTD1 JAG2 NHSL3 DUSP3 DDX11 TUBB4B P2RY2 WWC1 CYBA BMP8B F3 TMCO6 ILDR2 LDHD ITLN1 CD22 CALB2 NOS2 PRSS3 RTTN KCNE3 TRPM4 PTAR1 DUSP14 FUT6 PPL DKK1 RPS23 CD9 SCLT1 SP1 TCIRG1 ANO10 CNTRL FLII TSPAN12 FBLN1 RPS16 FILIP1L NUCB2 AXL RAD51AP1 LRWD1 UBE2T TMEM213 NDRG2 GNAZ SLC29A4 LAMB3 NRIP3 STK33 NCAPD3 MUC1 EIF5 WDR62 LBH MATN2 SLC14A1 WTIP OCIAD2 ILDR1 OAT RAD54L POLR2F DUSP9 PCDHGA12 CYP2E1 CLCA4 PHGDH LRR1 POM121 CCDC77 RASSF8 PARPBP ITGB8 DGKD EDN1 REPIN1 PRRG4 ZRANB3 SLC44A2 LGMN TMEM107 CLSTN1 ARX EDN3 SLITRK6 IPO11 KLRG2 ADGRB1 PTPN14 IRF2BP2 FOXO6 BATF3 RASSF1 SDSL PIGR BUB1 SCP2 GSDMA RPS19 MDFI WT1 KCNK1 SIPA1L2 ZBTB7C PPIA STX11 GALNT5 SAMD9L MCAM LY6G6C NEIL3 CENPK B3GNT7 B3GALT5 PSMC3IP ZNF467 EMX1 PTPRH UGT8 SYMPK ARHGAP29 PLCD3 ABCC5 PRND RTP4 KRT7 NUDT21 FAM13A TUFT1 IPO9 TCEA3 ACTB RPS21 SMCO4 GAL3ST2 H2BC12 MUC2 CPNE8 SERPINA1 HDAC7 RBP2 SOAT1 PTPN21 PADI2 RPS27 AUTS2 RASD1 PIK3R1 HOXA5 IQGAP2 LGR5 TCAF2 ID3 COX7C ERN2 SLC7A11 NSL1 RHOB MCTS2 TYMP MACF1 SKP2 OGFOD1 CRIM1 ZNF106 VEPH1 VRK1 FANCA TLN2 SEMA6D TPM2 PANK3 STEAP1 PTGFRN RRM1 ONECUT2 FAM114A1 PARP2 RPL23A TFPI N4BP3 SYK KBTBD8 ECEL1 PTGS1 GPRIN3 GOLGA4 TRIP11 SH2D3C SMC4 EGLN3 H3C3 PTRH1 TVP23B NR3C2 FGD3 SAMD11 AOC1 RBMS1 ARL4C CDC42EP5 DTYMK CKS1B TOB1 DHRS1 RASAL1 MIS18BP1 RAD9A ARID3A THBS1 ARID5B SPC24 RAN TMSB4X SNRPD1 ANG MYBL2 H3C6 ANAPC16 SENP8 HINT1 TOP3A MCTP1 CAV2 KIFC1 SDK2 HOXB7 CNIH3 SNX16 QARS1 GRPR H2AC20 SLC9A1 KLK10 PRR4 EML2 KIFC3 KIF20A UQCRH YBX1 PPP1R15A RASSF6 NR4A2 CALM2 ATP2A3 PMS2 RPL36A LIPG ASRGL1 ACADS TMT1B REG1B ITGB4 AMN RASA3 SLC3A1 CYP39A1 TMEM45A RPL37A CLIC4 TMEM184B BCKDK S100A6 TIPE1 ATP5ME SLC15A2 EFCAB11 FBXO48 OGT PDXK LPCAT4 CYB5R4 ZDHHC1 STXBP5 FGR SHISA2 LMF2 NCAPD2 MUC13 CPS1 RASGRP1 CHEK2 LRFN1 TM4SF1 OTOP3 CLCA1 WDR31 CHD3 RPL39 GSN KRT20 PRKD3 TUBGCP6 PGAP1 GSS RPS14 NR2E1 BICC1 PLEKHD1 SLC25A48 CLCF1 KRT16 GSTA3 HAUS6 DUSP8 AKAP5 DEPP1 ADAMTS15 CCNF DEGS2 IQGAP3 GALNT6 HIRIP3 NCAPH ALPG REG3A SAR1B ST3GAL4 HIPK1 HBEGF SPDEF FFAR4 SLC37A1 TGFBR2 GMDS FBXO21 GALNT7 CYP1A1 H4C14 INCENP TSPO DUSP4 BCL2L15 ANXA5 EMB CLIC3 ERGIC2 CCDC15 CKAP4 LYNX1-SLURP2 KIF2C RBBP8 NFYB DNAH2 NAA40 FABP3 RHBDL3 GINS3 CCP110 SRPK3 THADA PAK6 SMOC2 PCED1A CEND1 NUMB PAPSS2 AGRN NMRAL1 TACSTD2 TMEM156 COXFA4 PLK2 SDR16C5 NATD1 CNKSR1 HIRA CFTR BCAM CCDC117 TPT1 S100A11 BTF3 MAD1L1 GAST GKN1 SPINK4 SLC12A2 FANCI MIA3 PGC PLK4 LIPC TMEM229B PRPH2 CCDC18 CST3 MPDU1 SFT2D3 PALLD NOC3L SACK1H PRDX4 PTGER2 KRT17 FPGS TMSB10 SLC66A2 NIBAN1 CD274 MAPK11 E2F8 TPSG1 SCML2 ISM2 RNASEH2B FOXP1 FGF1 PPARG ATF3 ATOX1 LHX9 ATP5MF MT2A IGFBP4 PYY MUCL3 MUC5AC AHNAK HAUS5 USP18 OAS3 WDR89 SPRR2B GBP3 TMED10 ARSJ LAMP2 REP15 CEACAM6 PTGES3L RIN2 TMA7 MS4A10 RPAP1 LGALS3 RPL11 ADCK1 RPLP1 PTPRS APOC3 AAAS CENPN MSLN PLAUR PRSS23 NUP107 ARGLU1 LRRC26 H3C2 DNPH1 USH1G RRAD RRM2 NUSAP1 AKAP13 SESN3 CDH17 PIM1 CHIT1 TMEM263 RNASE4 EFNA4 GAREM1 ADCY2 ABCC8 PLAC8 BMP2 FAM111A MYH15 LPIN1 NAA38 NID1 CGNL1 DNAJC9 ZMYND15 SMAD2 DUSP10 ETV4 POLD3 CRACD RANGRF H2BC15 MGME1 KLK12 SLC45A3 ZFP36L1 S100A4 HIPK3 CEP250 RFWD3 PPP1R1C BCAS1 S100A13 HAUS8 PDLIM2 UBAP2 ATP5MC3 GOLM2 NETO2 PDX1 PPIB COX7B TMEM171 RPL35 TTC9 PTGES3 TCN2 GPR37L1 FEZ2 SATB2 HIPK2 NBL1 CA7 EMP2 MSL3 CDHR5 DACT1 GASK1B PTK7 ADM2 APC2 BARD1 CAPN5 LYPD8 UNC13B IQSEC1 NFIX SERPINB5 RHEBL1 SLC45A4 CDKN2B MPZL3 FABP6 KLF9 RNF32 SCML1 SOX4 EPHA2 NXF3 MYC SYPL1 CCL20 BASP1 SSRP1 GKN2 SLC20A2 LYZ GCNT3 MPZ ANXA3 CEP55 CXCL6 CHAF1A RPS10 TOPORS ARFGEF3 DISC1 CTSE MSMB GSTP1 FCGBP ETV6 DAPK1 MCM10 ANXA13 MYO5C TM4SF18 NEO1 ZNHIT3 TLN1 AK5 STAG1 APOA4 SECTM1 CD14 ZG16B CYCS SHMT1 THOP1 IL7R MMP7 OXCT1 ANGPTL4 LTF KYNU TSPAN1 SH3TC2 HAUS1 TFF2 PRSS22 CCNG2 MUC4 PMF1 SIDT2 TRIM59 SKA1 CYP3A5 PLLP CENPT RNF186 SLURP2 CLU COX6B1 CRYAB GDF15 SH3BP5 LCP1 ACER3 SPC25 GRB10 XAF1 DCXR DUSP1 CORO2B GLDC SALL4 DLX5 RAB26 RBMX2 SS18L1 LONP1 ESRRG HSP90AA1 LRRC45 TREX2 CTNNBIP1 L1TD1 ZFP57 CA2 ZBP1 AJUBA PALB2 PREP B3GNT6 TSPAN4 HTR4 GALNT8 ZBTB38 LMNA ASAP2 FSTL1 MND1 TC2N CLHC1 TFF1 CCN1 HMGN2 FBXO24 LAMB2 FLYWCH1 PWWP2B NNT CNNM4 H3C4 HMCN2 CADPS S1PR2 AREG CPNE2 ECM1 SMC2 GFUS TUBE1 CLDN4 KCTD10 C4BPB ANKRD1 EIF4A1 CPD KIF11 OR2I1 NSA2 HIF1A CAPG EDEM3 HMGCS2 IL1RN DUS2 ARSA DPYSL3 SERPINB8 G2E3 UTP20 TPI1 SPATA18 RNF183 H1-4 NUP205 TNFRSF11A CWH43 DBF4 CRACR2B SLC43A3 MUC5B CHADL SMIM33 ERI2 NPC2 CDCA8 RPL36 NRG4 DNMT1 GADD45A PHLDA2 FOXA1 NUP37 GABRA2 CEP57L1 EMP3 KNTC1 KCNQ1 IL33 HMGB2 COX7A2L PLEKHA3 NPNT HSPA1A ESPL1 PCBD2 PROM1 SMAD4 CNOT12 FAU ALOX5 OOEP EPS8L1 MYEOV RAP1GDS1 ATP5F1B FKBP10 PPP4R1 CDC7 ALDOA UROD OIP5 SORD HOXC11 ANKLE1 ANKRD22 CLSPN TMA16 U2AF2 PTPRF SLC7A3 ANPEP SPRR2D MIA2 DLK2 C2CD4A PKDCC TAMALIN PRIM2 CRYM SNRPG ITGA5 GAS2L3 FANCG ANKRD35 F2RL2 TNS3 P2RX2 KRT8 SLC19A2 LYNX1 TMEM237 COL16A1 MKI67 CHRD SPICE1 NFIC CD55 RNF26 PCSK9 TMEM191B DSN1 NFKBIA LSM14A HLA-DQB2 SLC46A3 APOA1 TRIP13 SYT13 NCOA7 ID1 PHLDA3 KLK1 WDR45B ALPP CANT1 EPHA4 PCOLCE SEMA3B NGEF RSAD2 DBR1 ACOX2 KCTD11 POLD2 ANAPC11 POLR2A H1-1 CCDC14 F11R PLAAT4 XRCC3 H3-3A ATP6V1B1 HOXC10 GNA15 SLC5A5 KLF4 TULP2 EDIL3 CEP57 GSDMC SLC41A1 SYT5 MRI1 DPYSL2 HES4 ARHGEF4 BMF CHPF ZFP37 GML SLC4A4 TICRR PGLYRP1 FGF14 H2BC11 CACNA2D2 EZH2 NUDT8 PSCA MGLL CNN3 PXYLP1 EPN3 CLDN14 GCNT1 TRPM2 ATP8B1 ELOF1 SMCHD1 RPL31 RARRES1 POLQ ALPK1 CDCA2 DDX19A ATP5MC1 DUOX2 PALM2AKAP2 CNTROB LRRC31 ZFP1 PCNT BTBD6 TP53INP1 ELOVL7 LAMC2 RHOBTB3 STK32C STING1 SGK2 NFIA CSE1L PLEKHG3 DGKG COX6B2 EFTUD2 GNGT2 MMRN2 STON1 HSPB1 SLC18A1 ATOH1 NUAK2 RIOK3 CHP1 MYOF MIIP RAD54B ACOT9 NOG MAPK8IP2 SEZ6L2 LRATD1 SGO1 KRT15 CD320 PCSK6 NSD2 PYGM REG3G ALDH3A1 LIPH NRN1 CCND1 NSMAF OASL GABRD FBXO5 CRMP1 NXPE1 TEAD2 MT1H ABHD4 ASPM VEGFC CHRNA5 MDC1 RAB32 SMAD7 NCR3LG1 TOMM7 FLNA SLAMF9 SAE1 ASB3 RPS29 CCDC136 DENND2C PTAFR PARD6B PRR13 SIPA1L1 CCAR2 ACSF2 CCDC120 KRT9 CD163L1 ZYX SLC52A1 SP140 ANO1 KIF24 MRE11 ASF1B TBX3 ADAM9 TRIM37 ABHD2 KCNH3 ALDH6A1 H2AX AGR2 EGFR CPAP E2F7 GSG1 FA2H PDLIM7 NDE1 BUB1B CDO1 GPRC5C EXOC3L1 HS6ST1 BRCA2 MYBL1 UBA52 RPS17 LHFPL2 LDLRAD1 SUV39H1 RBP4 DNAJC10 GLIPR1 SLC27A2 LSMEM2 NR2E3 EME1 IL3RA TGM1 DARS2 ZNF425 PEAR1 TIMP1 SSH1 EXOSC8 YPEL2 PCDH8 ZDHHC21 GUCA2B ISX LMCD1 ZCCHC7 GALNT12 VDR TJP3 RNF11 IMMP2L EIF1 SRRM3 SCG5 TSPAN8 CBFA2T3 NDUFA7 CLEC2D SLC1A2 BTN1A1 OLFM4 VILL SUSD3 SLC22A23 NSMCE4A ID2 KLHL13 PHF6 RCC2 DENND5A CAVIN3 PIP4K2A PKMYT1 GMNN HAUS4 FAM3D SERPINB9 DQX1 RPL35A H2AJ SIN3A CTSD PRIM1 GSTA1 TENT5B RETNLB FXN BCL2L12 GLB1 AKR7A3 OVCH1 SYT16 CALCB RAB15 RPL36AL STIM2 PON3 ST8SIA4 COLGALT2 UNKL ACTA2 UGT2B17 CLCN3 ADAP2 KLHL32 PHLDA1 H1-5 CENPC GBP2 TNFRSF11B PIAS2 KIF18B ATP1B1 BTNL9 ANKRD36C NOTCH2 FGFBP1 IFI27L1 TNFRSF10B RAP1GAP RPL26 PDGFA ANGPTL6 PLAT HMGB1 VAX2 DCTD SPACA6 RPS25 PDS5B TYMS ITPRIP E4F1 IFITM3 FOSL1 OLFML2B JAZF1 NPDC1 EDN2 NUDT15 MARVELD3 PCNX4 MTR ANKRD10 HNRNPUL1 TYW1 TRIM29 MIS12 KBTBD4 LRPAP1 REXO5 SMIM10L2A SYT8 SPON1 QSOX1 ADM TIFA GSTM1 PPP6R1 FLNB MAT2A NOXO1 KRAS NOXA1 SOD3 RNF13 BIRC3 MT1E PTMA MFGE8 AMOTL2 WRAP73 EDA LAMA5 CCDC187 RHOF STK32B MAOB CAMK1 GAPDH GPX2 NR4A1 ANXA2 TUBB2A DLGAP1 DLX6 LITAF HSPA8 CMSS1 SLCO2A1 CENPM PCM1 IFI6 RSRC1 HNRNPA2B1 PPP1R2 GPR3 H2AC7 RBPMS AGR3 CPSF4 CHCHD10 ZDHHC15 CAPN2 ISG20 RASL10A PRDX2 FSCN1 IGSF1 PTX3 CDCA7 SLC16A13 ANAPC15 CTC1 BCL2L14 ISG15 DDO OMP TGFB2 XRCC2 ESCO2 PLA2G3 TRPV4 H2AZ1 CCDC184 RPS26 SCAMP1 KCNJ4 LGALS4 RRAS2 MTUS2 APOBEC1 AQP5 GSTZ1 ADGRL2 F5 CREB3L1 WWC2 SP5 CA9 CEACAM5 STBD1 FABP2 DIP2A UNC13D TRAIP GRB7 HCN4 SOCS2 RCOR1 HSPE1-MOB4 RPL18A VNN1 PI3 MBP PCK2 SDC1 EEF1D TMED7 MTFR2 GNE PFKP CDKN2A ENOSF1 PHLDB2 UNC5A ATP5MG MELK NPIPB9 CAPN13 MMP28 PTGER4 ENTPD8 SYTL1 GADD45B AHCTF1 CDK5RAP2 RAB3C LY6E IGBP1 AKR1B10 SUOX DCLRE1A ADH6 GAL3ST4 DNAJC27 ITGB6 DCP1A HEPACAM2 FGFR3 SH3TC1 HOXC9 RND1 NPM1 H4C3 IFI27 LAMA3 ITM2B ZBTB16 SNX10 TSC22D2 SHCBP1 COX4I1 CEP128 TENT5A FUT9 PABIR2 STXBP6 CCDC68 ANXA1 RAD51B TFF3 CNEP1R1 CLDN2 LXN PPP3CA TGFBI PVR KDELR3 H4C9 MBOAT1 MAP6 MASTL FAM76B IFIT3 CKAP2L NTHL1 HOXB9 LBR MUC17 MYO1C SLC35E4 OTUD1 XPR1 CDC25A ABO RNASE1 SMPDL3A TEX10 SIGLEC15 MYCBPAP DDX60 SLC25A37 DKK4 KCTD12 SREBF2 ATP8A1 MAGOH GSTA4 SDC4 BRCA1 UBB GPR19 CARD6 UBASH3B BUD13 PDRG1 SAXO2 RGMB NUDT1 SCGB2A1 PDZK1IP1 CHRNB4 NUDC SMIM31 SUZ12 ARC TENT4A SYDE1 EHD2 ATP5F1E DAPK2 ZFP64 DMRTA2 ZNF365 THG1L NCEH1 LATS2 ALDOB MPPE1 TMEM92 ZWILCH TM4SF4 TFAP2A MMS22L BPIFB1 H3C1 MSX2 LAGE3 CARD16 MRAS CDKN1A RBM15 CSRP1 TIMP2 SPRED1 EEFSEC ECM2 SEC14L4 REG4 CSAD RNF39 RRS1 RGS10 ARID5A IER3 ATP2C2 ASCL2 EFHD1 FUT8 SCNN1A CXCL16 KLK11 RPS24 TMEM131 MEIS3 CASZ1 BRINP2 TOP1MT NUP160 BSN IFI16 HSP90AB1 ECT2 FXYD3 FAIM2 HENMT1 AQP3 CDKN1C GSR PLEKHS1 TMEM170B TCN1 SMARCA5 NEU4 OTUD7B KIF15 RUSC2 TNFSF18 ETFBKMT CIT MCM8 COX8A PRELP OSBPL3 FBXW5 CCN2 MFHAS1 CRACR2A STMN1 RAPH1 GJB3 UBD HMOX1 RACK1 MDK INO80E RNF138 GALNT1 BNIP3L VGLL3 VAPA ADCY5 PRSS2 CCDC34 TIAM1 DEPDC1B GLIS2 DHX40 LRRFIP1 RAVER2 ANXA8 S100A14 TUBA1B TRPM6 TOPBP1 NKAIN1 MED24 CXADR COPG1 FJX1 MCU NCF2 ILF3 LY6D ZDHHC20 NAP1L1 KCNC1 CSRNP1 FAS LCN2 RGS12 CEP135 SEPHS1 WIPF3 SPATA24 CAVIN1 HYLS1 LANCL1 RASL11A GGTA1 FAM162A MGAM GOLT1A MSRB3 RBMS3 RUMY4 SH3BGRL3 NR2C2AP CYP4X1 CEP43 FNDC5 CBX5 NELFE IL18 SMIM10L2B GRIN2A KRT23 ZNF24 MED16 TRIM15 MYO1H MTUS1 AQP4 CXCL8 PALM SAMD5 EEF1B2 CENPL RELCH CCDC80 CENPW CD44 NUF2 SLC44A4 ZFP41 RPS12 RASSF5 LRIG1 TOR4A HERC6 SNPH BEST3 CKS2 SGMS2 MACC1 CDC45 DEPDC1 KIF14 HOXC8 POLA2 NR1I4 TEAD4 NUP62 MOGS GSDMD TCEAL7 PLA2G10 CT83 TLR6 GRPEL2 MNS1 NXPE3 ENO1 GPT ANXA10 RANGAP1 CALML4 TINF2 IMPA2 AQP1 SLC35A1 GPRC5A MZT1 PBK GUCA2A CDH1 RPL37 PHLPP1 POLE BAIAP2 EREG LY6S TMPRSS15 CENPP REG1A IGFBP2 CLTB CKMT1B TRIM2 CDH16 PGM5 MIS18A KANK3 TPGS1 SPTBN4 PCCA SLC9A8 SLC5A6 ELF3 SCN3A ERCC6L BATF2 EPHX1 WARS1 FOS PRSS33 LRATD2 EVA1A MXD3 SUSD2 AMOTL1 PRRT4 ARHGAP40 HSPE1 SEC61G NRM CRELD2 PKM ACOT2 TSPAN13 MMP1 BOK DERL3 CLCA2 HSPA14 PDLIM5 FHDC1 FOXF2 CLRN3 ARHGAP8 PRSS1 FOXA3 NAV3 HSPB6 FBXL14 WWTR1 GJB4 BGN PDGFRL LYPD2 WEE1 AK1 PASK CRLF3 SOCS6 H3C11 PCK1 ITGB3BP TP53I3 DLX3 PTPN18 GOLM1 ODF2 GINS4 MB CCDC3 SHROOM3 FOXQ1 ITGA1 CXXC1 OTUD7A MCPH1 ATP1A3 ME1 H4C16 PSMA7 TMED2 BAIAP2L2 KIF22 SLC9A4 CHST5 CASP12 UQCR10 RACGAP1 EHD3 HOXB5 AP3B2 ATP5F1A RAD51 HES1 CACNA1I LAMP5 ASAP1 TTK IL32 STEAP3 TRIM54 TBC1D5 GSDMB RPS13 TNIK SUN2 ADAM8 H3C7 HCN2 WDR12 FANCD2 ARHGAP23 CTTNBP2 PMP22 SVIP CD83 ENTREP1 PRRT2 IVNS1ABP NCAPG2 MXD1 CD81 ELAPOR1 TMEM150C BICD1 CTSH NFIB SLIRP CENPQ ASAP3 CNN2 VIL1 H3-3B ADRA2A SYT12 RPS15A RMND5A DENND2A IL34 NUP214 ALDH3B2 S100A16 DHX58 TXN SERF2 PFN1 VAMP5 TJP1 YAP1 CD24 FHL2 METTL14 BRIP1 FRMD4B DUSP6 SMIM1 PMAIP1 ARNT2 PSRC1 SERTAD4 STARD3NL GPAT3 IL10RB ABHD3 TRIB3 MTMR9 COXFA4L2 CHRNB1 OAZ1 WFDC2 SBK2 UGDH EHF TMEM145 FRRS1 GBA2 HPSE DGLUCY EIF4B SEC14L5 CDK6 FIGNL1 SCN1B H4C4 CLDN7 NQO1 CDC42EP1 CHCHD6 RNF208 DDIT4L NFE2 CDK15 H2AZ2 ARHGAP22 DMBT1 ARHGEF17 POLD1 RGCC DTX4 NPTN SIAE RPS6KA6 VANGL1 PIP5K1B SMC1A TINAGL1 ELAVL2 PPP1R12B AGTPBP1 GMCL1 TNXB NYAP1 MAPK8IP1 GTPBP10 RPS28 MAFF NUP133 PLPBP PSAPL1 NPPC PEX26 NUCKS1 SLC6A19 MTTP PDE4DIP SASS6 LMO4 PAICS SEPTIN8 RPIA RAD18 KREMEN2 PAM FABP5 ARHGAP19 VSIG2 PPP1R9A GDF11 CDX2 RORC TCEAL9 MLPH FST STC2 KCNK3 PLA2G2A PCYT1A CEP192 SEC24D ATAD5 SLC9A2 CDKN2C FADS3 JPT1 ARHGEF26 ERGIC1 NCAPG JUN SGO2 RHOD NDC80 OTUD6B ETV1 DYNLL1 DEK KLF2 CCND2 TMEM198 RFTN1 ADAMTSL4 ETV5 LSM2 RNF19B CFD TOM1L1 FABP1 CDC50B KIF9 NEDD4 CALML6 EXO1 LRRC49 STEAP2 CGREF1 SPAG5 CPED1 CELF5 PODXL SOX9 LMO7 PGAP2 SDCBP2 AFAP1L1 PHGR1 RNF43 ATL3 VAMP2 DUOXA2 NACA P2RX4 SLC12A3 CLIC6 NYNRIN NOSTRIN RUNDC3A STIL HID1 MRC1 ERMP1 ANLN CIDEC GLB1L2 PPIE KAT7 DOCK5 XRCC1 CEP70 MMP2 VSIG1 RIMS3 NT5DC2 RAD1 SYNPO2L CKAP5 HEMGN NEMP1 EFNA1 CENPI UBE2C IFIT1 GTSE1 GGH H2AC13 MLANA ABCG5 DYNLT2B BLNK S100A10 CXCL10 TTF2 TRIP6 BMAL2 CRIP2 CA12 PDIK1L PERCC1 NUPR1 JDP2 AHNAK2 APOB RENBP DDC CRIP1 HMGA2 NDUFV2 RASD2 LRP4 RFC4 PRC1 DENND6A RFC3 UBE2K FLOT2 PWP1 RIN1 TK1 CHAC1 ZNF704 KRT14 LIPF GSKIP PLEC MAPRE2 CEP152 CLIC1 CDCA5 CCDC87 S100P RAPGEF2 CORO2A FAM3C IER3IP1 TNFRSF12A B3GLCT SORBS2 RPS18 JAML PRR15L LDHA PMM1 CENPF NME7 ATAD2 TMPO CDK1 H2AC11 POC1A ATP11A AKT1 SLC6A14 RHNO1 RFC5 DOK2 FAM107B CAMK2D LRP10 CBFB LGALS2
Column: 41467_2026_71944_MOESM4_ESM.xlsx-4l_Sup5e-Unnamed_1

Paper: PMC13269798
